Paper: PMC7222704
Source: Rummagene, which extracts columns of genes from supplementary tables. Genes are given as human symbols even where the study used another organism, and not in the table's order.

Column: animals-10-00677.nxml--Antibodies
Caption: standard to normalize the signals. Primary antibodies used in the experiment are listed in **Table 2**  The information of antibodies used in this studyBCL-2BAXCASPASE-3METTL3FTOALKBH5YTHDF2ACTB
Genes (6): METTL3, YTHDF2, ACTB, FTO, ALKBH5, BAX
